Paper: PMC11542367
Gene lists read by software from the paper's tables and supplementary files (Rummagene). Names were converted to human gene symbols, whatever the organism studied; row order is not kept.

Column: 12958_2024_Article_1310.nxml-Table_1-Gene
Genes (9): TFRC, CHAC1, NOBOX, GPX4, LHX8, PTGS2, ACSL4, NANOS3, NCOA4
